Paper: PMC8882121
Gene lists read by software from the paper's tables and supplementary files (Rummagene). Names were converted to human gene symbols, whatever the organism studied; row order is not kept.

Column: 18_2022_4202_MOESM2_ESM.xlsx-KC_RNAseq_CO_log2FC_1_8-Unnamed_1
Caption: Supplementary file2 (XLSX 47 KB)
Genes (126): ACADL, ACE2, AMPH, ANGPTL7, ANXA2R, ASIC2, ASXL3, BGLAP, C11orf87, C1QTNF2, C1orf162, C6orf58, C9, CACNA1G, CACNA1I, CACNG8, CARNS1, CASS4, CASTOR1, CCIN, CCL22, CD28, CDK15, CFAP61, CHRM3, CLC, CLCN1, CLDN17, COLQ, CPLX1, CXCR4, DMRT2, EVPLL, FDX2, FGF13, FOXD4, FOXP3, FRG2C, GABRG3, GDF9, GJC3, GPR132, H2AC14, H2BC18, H4C11, HHEX, HHIP, HTR1D, IGFL1, IL12RB1, IMPG2, INHBC, IQUB, ISM2, KCNJ9, KCTD16, KIF4B, KLB, LINGO2, LRRC15, MAP3K15, MAP4K1, MDGA2, MERTK, MRAP, MUSTN1, MYOCD, NGF, NOVA1, NPTX2, NR1H4, NTRK1, NUPR2, OPCML, PATL2, PCDHB7, PCDHGA3, PDZK1, PECAM1, PGM5, PLAC8, PLAC9, PLEKHB1, POU5F2, PRDM16, PRPH, PRSS35, REEP1, RELN, ROPN1L, ROS1, RXRG, S100A5, SAA2, SARDH, SEMA5B, SERPINE3, SGCG, SGIP1, SLC10A4, SLC18A2, SLC26A9, SLC2A10, SLC30A2, SMIM17, SMIM24, SMIM47, SNTG2, SOX11, SPMIP6, STKLD1, SYN3, SYPL2, TAS2R19, TAS2R60, TCP10L, TMEM178A, TMEM35A, TREH, TRIM31, TRPM8, TUBA4B, UNC45B, USH1G, VASH2, YPEL1

Column: 18_2022_4202_MOESM2_ESM.xlsx-FB_RNAseq_CO_logFC_1_0-Unnamed_1
Caption: Supplementary file2 (XLSX 47 KB)
Genes (128): AANAT, ABHD14A-ACY1, ADH1C, AGAP2, ALG1L2, ANGPTL5, ANGPTL7, AQP6, ARID3C, ATP1B2, BHLHA15, C10orf105, C15orf62, C1orf116, C2orf15, C8orf89, C9orf43, CA9, CASTOR1, CC2D2B, CCER2, CCKAR, CCNI2, CD247, CD37, CDK18, CDKL4, CFAP126, CHRM4, CHRNB2, CMTM8, COX6B2, CPNE4, CPSF4L, CREB3L3, CRIP1, CSPG5, CXADR, CYP2J2, DAW1, DCC, DRD2, DUSP15, ENAM, ENTREP2, ERICH6B, FKBPL, FOXH1, GCOM1, GNMT, GPR62, H2BC9, H3C12, HGD, ILDR2, KCNF1, KCNH3, KLC3, KRTCAP3, KSR2, LAMC3, LHFPL5, LLGL2, LRRC36, LYVE1, MASP2, MAST1, MEP1B, MMP23B, MPV17L, MROH7, MROH9, MYCL, NLRP10, NLRP14, NNAT, NPY1R, OTX1, PATL2, PCDHAC1, PDE1B, PIP5K1B, PLEKHB1, POU2F3, PRKAG3, PRPS1L1, RBFOX3, RBM46, RGL4, RNASE4, RNF183, RNF224, SCAND3, SCN11A, SERPINB10, SERPINF2, SH2D2A, SH2D3C, SLA2, SLAMF8, SLC22A14, SLC44A5, SLC52A1, SLC5A11, SLFNL1, SLX1B, SOST, SPATA9, SPI1, SPMIP6, STAB1, STPG2, SYT3, SYT6, TAF1L, TEC, TEN1, TFEC, TMC4, TMED6, TMEM191C, TRIM34, TRPA1, TUBA8, TUBB1, VWA3A, ZBTB12, ZNF157
